Paper: PMC8800142 (part 2 of 3)
Gene lists read by software from the paper's tables and supplementary files (Rummagene). Names were converted to human gene symbols, whatever the organism studied; row order is not kept.

Column: mmc4.xlsx-EncyclopeDIA_Model_ADR-Unnamed_23
Genes (11): NDUFS5, NFKB1, PPP1R7, RAP2B, RPL28, RPSA, SMARCC1, STMN1, TAF5, UBE2V1, UQCRFS1

Column: mmc4.xlsx-EncyclopeDIA_Model_ADR-Unnamed_24
Genes (8): NQO1, PRKCI, ROCK2, RPL29, RPTOR, SMARCD1, TXNRD2, UBE3A

Column: mmc4.xlsx-EncyclopeDIA_Model_ADR-Unnamed_25
Genes (7): PFKM, PTK2, RPL3, SNW1, TUBA4A, UBE4A, UQCRB

Column: mmc4.xlsx-EncyclopeDIA_Model_ADR-Unnamed_26
Genes (7): PGK1, PYGB, RPL34, STAT5B, TUBB2A, UBR1, UQCRC2

Column: mmc4.xlsx-EncyclopeDIA_Model_ADR-Unnamed_27
Genes (7): POLR1B, ROCK2, RPL37A, TRIM24, TUBB4B, UCHL3, UQCRFS1

Column: mmc4.xlsx-EncyclopeDIA_Model_ADR-Unnamed_28
Genes (6): POLR1E, RPL38, TIMM50, USP14, VASP, VDAC2

Column: mmc4.xlsx-EncyclopeDIA_Model_ADR-Unnamed_29
Genes (5): RPL4, RPTOR, USP15, VASP, VDAC3

Column: mmc4.xlsx-OpenSWATH_Model_ADR-Molecules
Genes (126): AASDHPPT, ABI1, ACIN1, ACOT7, ACP1, ACTR2, ADD1, ADSS2, AGPAT3, AK4, AKAP1, AKR1A1, AKR1C3, AKT1S1, ALDH18A1, ANAPC5, AP1B1, AP2A2, APRT, ARHGDIA, ARID2, ATG7, ATP2A3, ATP5ME, ATP6V1A, BAX, BCAP31, BIRC5, BLVRA, BPNT1, CAD, CALB1, CAPN7, CCDC88A, CCNA2, CDK5, CERT1, CHAF1A, COPE, CSK, CSNK2B, CTTN, DDT, DLD, DNAJA2, DNAJB4, DNMT1, EARS2, ECI1, EHMT1, EIF2AK2, EIF3A, EXOSC10, EZR, FAH, FER, FLAD1, FLNC, FSCN1, GFUS, GGCT, GLB1, GMPPB, GNPDA1, GSK3A, GSS, GSTO1, GTF2H1, GTF2I, H1-4, HNRNPA2B1, HNRNPK, HSD17B4, HSP90AB1, HSP90B1, HSPA4, IDH2, IKBKG, IMPDH2, IRAK4, ITGB1, KPNA2, LMNB1, LTA4H, LYN, MAPK14, MDH1, MEF2C, MRI1, MSH2, MTHFD2, MVD, NAMPT, NSDHL, PABPC4, PABPN1, PAK2, PCYT1A, PDE12, PDIA3, PGD, PLCG1, POLR1E, POR, PPAT, PPME1, PPP1CB, PPP3CA, PRDX6, PRKAG1, PRPS2, PTGES3, QDPR, RHOT2, RPS6KB2, SEPHS1, SMS, SOD1, STAT5B, TKFC, TPI1, TST, TXNRD2, UAP1, UFSP2, YWHAH

Column: mmc4.xlsx-OpenSWATH_Model_ADR-Unnamed_5
Genes (106): ACOT9, ACP1, ADD1, AKAP8, AKR1C3, AKR7A2, AKT1S1, ANK1, AP1B1, AP1M1, AP2A2, ARHGDIA, ARID2, ATP5MG, ATP6V1G1, BABAM2, BAIAP2, BAX, BIRC5, BLVRB, CAD, CALB1, CAPN7, CAPNS1, CDK5, CERT1, COPS4, CSK, CSNK2B, DCXR, DIAPH1, DLST, DNAJB4, DNAJC19, DNAJC7, DNMT1, EHMT1, EIF2AK2, EIF3A, EIF3F, EXOSC3, EZR, FARSB, FER, FLNC, GFUS, GSK3A, GSS, GSTO1, GTF2H1, HSD17B4, HSP90AB1, HSP90B1, HSPA4, HSPA5, IKBKG, IMPDH2, IRAK4, ITGB1, JUP, LETM1, LMNB2, LSM12, LTA4H, LYN, MAD2L1, MAPK14, MAVS, ME2, MED20, MEF2C, MSH2, NNT, NRGN, NSDHL, NUDT16, NUDT5, ORC4, PABPC4, PAK2, PDE12, PDIA3, PINX1, PLCG1, PLD3, POLD1, POLR2D, PPP1CB, PPP3CA, PRDX6, PRKAG1, PRKAR1A, PRMT5, RAB7A, RANBP1, RANBP2, RBBP7, RPS6KB2, SMC1A, STAT5B, TPI1, TXNRD2, UAP1, WDR33, YWHAH, YY1

Column: mmc4.xlsx-OpenSWATH_Model_ADR-Unnamed_6
Genes (87): ACTR2, AKAP1, AKR7A2, AP1M1, AP2A2, ARID2, ATP2A3, ATP5PD, BAIAP2, CAP1, CAPN7, CAPNS1, CAST, CCNA2, CDC42EP1, CDK5, CLTC, COPS6, CSK, DIAPH1, DNAJA2, DNAJC19, DNAJC7, EIF2AK2, EIF3F, EXOSC5, EZR, FER, FLOT1, GARS1, GSK3A, GSTO1, GTF2H1, H1-4, HSP90AB1, HSP90B1, HSPA4, HSPA8, IKBKG, IRAK4, ITGB1, JUP, LYN, MAPK14, MAPKAPK3, MDH1, MEF2C, MSH2, NAMPT, NUDT5, PAK2, PDE12, PDIA3, PLCG1, PLD3, POLA2, POLR2D, POLR2K, POR, PPAT, PPP1CB, PPP3CA, PRDX2, PRKAG1, PRKAR1A, PRMT5, PTGES3, RAB7A, RANBP2, RCOR1, RDX, RGS10, RHOT2, RPS6KB2, SAP18, SH3GLB2, SLC25A13, STAT5B, STRBP, TECR, TLE3, TPP1, TUBA4A, UBE2V1, VASP, XPO1, YWHAH

Column: mmc4.xlsx-OpenSWATH_Model_ADR-Unnamed_7
Genes (66): AKAP8, AP2A2, CAPNS1, CCNA2, CDK5, CLTC, COX5A, CSNK2B, CTTN, CUL4A, DIAPH1, DLD, DNAJB4, DNAJC7, EXOSC8, EZR, FLOT2, GSTO1, HARS1, HNRNPK, HSP90AB1, HSP90B1, HSPA4, HSPA5, IDH2, IKBKG, IRAK4, ITGB1, JUP, LASP1, LYN, MAPK14, MAVS, MEF2C, NOLC1, PAK2, PDE12, PDIA3, PKN1, PLCG1, PLD3, POLD1, POLR2K, PPP1CB, PPP3CA, PRDX6, PRKAG1, PRKAR1A, QDPR, RBBP7, RHOT2, RPA2, RPS6KB2, SLC25A6, SMARCB1, SMC1A, SNF8, STAG1, STAT5B, TAF5L, TNPO1, TPP1, TUBA4A, TUBB, YKT6, YY1

Column: mmc4.xlsx-OpenSWATH_Model_ADR-Unnamed_8
Genes (53): ANAPC5, CDK5, CLTC, COX7A2, DNAJC19, EZR, FLNC, GPS1, GTF2H1, HSP90AB1, HSP90B1, HSPA4, HSPA5, HSPA8, IKBKG, ITGB1, KARS1, MAPK14, NAMPT, NCKAP1, PAFAH1B1, PAK2, PDIA3, PKN1, PLCG1, PLD3, PPP1CB, PPP3CA, PRKAG1, PRKAR1A, PRPF3, PTPN23, RAB7A, RGS10, RHOT2, RPA2, RPS10, RPS6, RPS6KB2, SAP18, SMARCB1, SMARCC1, SOD1, STAT5B, STUB1, TAF5L, TUBA4A, TUBB, TUBB2A, UBE2V1, VASP, XPO1, YWHAH

Column: mmc4.xlsx-OpenSWATH_Model_ADR-Unnamed_9
Genes (42): CLTC, COXFA4, CSNK2B, DHODH, DNAJC7, FLNC, GTF2H1, HSP90B1, HSPA4, HSPA5, HSPA8, ITGB1, LARS2, LYN, MAPK14, MEF2C, PABPN1, PAFAH1B2, PAK2, PDIA3, PLCG1, PLD3, PPAT, PPP1CB, PPP3CA, PRKAG1, PRKAR1A, PTPN23, RDX, RGS10, RHOT2, RPL23A, RPS17, RPS6, RPS6KB2, SART1, SMARCC1, STAT5B, TUBA4A, TUBB, TUBB2A, YWHAH

Column: mmc4.xlsx-OpenSWATH_Model_ADR-Unnamed_10
Genes (39): COXFA4, CTTN, DCTN1, GSK3A, GSTO1, HSPA4, HSPA5, HSPA8, MAPK14, MAPKAPK3, MARS1, NCKAP1, NDUFB6, PDIA3, PKN1, PLCG1, POLA2, PPM1F, PPP1CB, PPP3CA, PRKAG1, PRKAR1A, PTGES3, RDX, RHOT2, RPL28, RPS10, RPS28, RPS6KB2, SNRPA1, SPTB, STAT5B, TPM3, TUBA4A, TUBB, TUBB2A, VASP, XPO1, YWHAH

Column: mmc4.xlsx-OpenSWATH_Model_ADR-Unnamed_11
Genes (33): H1-4, HSPA4, HSPA5, HSPA8, IKBKG, MAPK14, MEF2C, NDUFB6, PAFAH1B1, PAK2, PLCG1, POLD1, POLR1E, PPP1CB, PPP3CA, PRKAG1, PRKAR1A, RDX, RGS10, RHOT2, RPL4, RPS17, RPS6, RPS6KB2, SEPTIN2, SNU13, STAT5B, TUBA4A, TUBB, TUBB2A, TXNRD2, UQCRB, VASP

Column: mmc4.xlsx-OpenSWATH_Model_ADR-Unnamed_12
Genes (24): HSPA5, HSPA8, ITGB1, MAPK14, PDE12, PDIA3, PLCG1, POLR2D, PPIF, PPP1CB, PRDX3, PRKAG1, PRKAR1A, RHOT2, RPL7, RPS28, RPS6KB2, SMARCB1, SOD1, TUBB, TUBB2A, UQCRC1, YKT6, YWHAH

Column: mmc4.xlsx-OpenSWATH_Model_ADR-Unnamed_13
Genes (23): HSPA8, MED20, PDIA3, PICALM, PLCG1, POLR2D, POLR2K, PRKAG1, PRKAR1A, RAB7A, RDX, RHOT2, RPL7L1, RPS6, RPS6KB2, SEPTIN2, SLC25A6, SMARCC1, STUB1, TUBB2A, UQCRFS1, USP14, VASP

Column: mmc4.xlsx-OpenSWATH_Model_ADR-Unnamed_14
Genes (15): PAN2, PKN1, PLCG1, POLR2D, POLR2K, PPP3CA, PRKAR1A, RPA2, RPL8, RPS6KB2, SMARCA5, SMARCB1, STAT5B, TUBA4A, TXNRD2

Column: mmc4.xlsx-OpenSWATH_Model_ADR-Unnamed_15
Genes (13): PLCG1, POLR2K, PPP1CB, PPP3CA, PSMA3, RAB7A, RPS10, RPS6KB2, SMARCC1, SOD1, TCEA1, TUBB, UQCRB

Column: mmc4.xlsx-OpenSWATH_Model_ADR-Unnamed_16
Genes (10): PPP3CA, PRKAG1, PSMA6, RCOR1, RPS17, SH3GLB2, TIMM17B, TUBB2A, UQCRC1, YKT6

Column: mmc4.xlsx-OpenSWATH_Model_ADR-Unnamed_17
Genes (9): PRKAG1, PSMA7, PTGES3, RPS28, TIMM50, UQCRFS1, USP9X, VASP, YKT6

Column: mmc4.xlsx-OpenSWATH_Model_ADR-Unnamed_18
Genes (6): PRKAR1A, PSMD5, RPS6, SMARCB1, TUBA4A, VDAC1

Column: mmc4.xlsx-OpenSWATH_Model_ADR-Unnamed_19
Genes (5): PTPN23, RPS6, SMARCC1, STUB1, UQCRFS1

Column: mmc4.xlsx-OpenSWATH_Model_ADR-Unnamed_20
Genes (5): RPS6KB2, STAT5B, TIMM50, UBE2V1, VDAC1

Column: mmc4.xlsx-Spectronaut_Model_ADR-Molecules
Genes (147): ABI1, ACADSB, ACIN1, ACOT7, ACP1, ACTN1, ADSS2, AGO1, AK1, AKR1A1, AKR1C3, AKT1S1, ALDH16A1, ALDH18A1, ALDH1A2, ALDH2, ALDH4A1, ALDOA, ALG5, ANAPC4, ANXA5, AP2A2, APRT, ARPC3, ASAH1, ASNS, ATG2A, ATIC, ATP2A2, ATP5ME, ATP6V0A2, BABAM2, BAX, BCAP31, BLVRB, BMI1, CAD, CALB1, CALR, CAPN2, CDYL, CEBPZ, CHAF1A, CHMP2A, CKB, CS, CTSA, CUL2, DAP3, DAXX, DBT, DHCR24, DHPS, DNAJB4, DNMT1, EIF2B5, EIF2S1, EIF4EBP1, ERCC2, FADD, FADS1, FANCD2, FASN, FDPS, FLNC, FN1, FTSJ1, GABPA, GALE, GART, GCLM, GFPT1, GFUS, GLB1, GLS, GMPPB, GNAQ, GNE, GNG5, GNPDA1, GOT1, GRB2, GSTO1, GSTP1, GTF3C4, GYS1, H1-5, HMGCL, HNRNPA2B1, HPRT1, HSD17B4, HSP90AB1, HSPA2, IDE, IRAK1, ITGB1, ITPR3, LARS1, LMNB1, MAD2L1, MAP3K7, MAPK1, MAPK9, MAX, MOCS2, MPST, MRI1, MTHFD1L, MVK, MYL4, NADSYN1, NFS1, NPM3, NT5C3A, ORC3, PAPSS1, PDE12, PDIA3, PER3, PGLS, PGM2, PI4KA, PIK3R1, PKLR, PNP, POLE, POLR1B, POR, PPP1R14B, PPP2CB, PRKAR2A, PRKCI, PRPS2, PSME3, PTPN1, PTPRC, PYCR1, QDPR, QRSL1, RBP5, RELA, SMS, SOD1, TALDO1, TCF3, TXNRD2, TYMS

Column: mmc4.xlsx-Spectronaut_Model_ADR-Unnamed_5
Genes (122): ACP1, ACP2, ACTN4, AKR1C3, AKT1S1, ALDH18A1, ALDH1A2, ALDH2, ANAPC4, ARPC3, ATIC, ATP2A2, ATP5PD, ATP6V1G1, BAIAP2, BAX, CAD, CALR, CAPN2, CDC20, CEBPZ, CHMP4A, CLTC, CNOT1, CSTB, CTNND1, CTSZ, CUL4A, DAXX, DBT, DCXR, DNAJA3, DNMT1, DPAGT1, EED, EIF2A, EIF2B5, EIF2S1, EIF3A, EIF4EBP1, ENO1, ERCC2, FADD, FANCD2, FASN, FDPS, FKBP4, FLOT1, FN1, GALK2, GCDH, GGCT, GLS, GNAQ, GNG5, GNL3, GNPDA1, GOT1, GRB2, GSS, GSTP1, HNRNPA2B1, HSD17B4, HSP90AB1, HSP90B1, HSPA4, IDH1, IDH3G, IRAK1, ITGB1, ITPR3, MAP3K7, MAPK1, MAPK14, MAPK9, MARS1, MDH1, MEF2C, MPST, MTHFD1L, MTHFD2, MVK, MYL4, NAGK, NFS1, NFYA, NUDT3, ORC4, OXSM, PDE12, PDIA3, PGM3, PHB1, PHF10, PIK3R1, PIK3R2, PINX1, PMVK, PNP, POLR1E, POLR2B, PPP1R7, PPP2CB, PRKAR2A, PRKCI, PSME3, PYCR1, RAC2, RAP1B, RBBP4, RBP5, RDX, RELA, SHC1, STAT2, TALDO1, TKT, TLN1, TST, TXNRD2, TYMS, UGP2

Column: mmc4.xlsx-Spectronaut_Model_ADR-Unnamed_6
Genes (99): ALDH1A2, ALDH2, ALDH4A1, ARPC3, ATP5PO, ATP6V1H, BRK1, CAPN2, CCS, CDC42EP1, CHMP1A, CLINT1, CLTC, CNOT2, CTNND1, CUL2, CYC1, DAXX, DHCR24, DNAJB4, EIF2A, EIF2B5, EIF3C, EIF4EBP1, ENO2, ERCC2, EXOC7, FADD, FASN, FKBP5, FLNC, FN1, GART, GMPPB, GNAQ, GNG5, GRB2, GSS, GYS1, HSD17B4, HSP90AB1, HSP90B1, IDE, IDH1, IDH2, IRAK1, ITGB1, ITPR3, LAMP1, LAMTOR5, LMNB1, LSM2, MAP3K7, MAPK1, MAPK14, MAPK9, MAX, MDH1, MEF2C, MTHFD2, MVK, MYL4, NNT, NT5C3A, ORC5, PDE12, PDIA3, PDXP, PGM3, PHF10, PIK3R1, PIK3R2, PIN1, PKLR, PMVK, POLR2D, POLR2F, POR, PPP2CB, PRKAR2A, PRKCI, PYGB, RAC2, RAP1B, RBP5, RELA, SERPINB1, SH3GLB1, SHC1, SLC1A4, STAT2, STAT5A, TCF3, TERF2IP, TKT, TRIM25, UAP1, UBE2K, WARS1

Column: mmc4.xlsx-Spectronaut_Model_ADR-Unnamed_7
Genes (80): ALDH2, ALDH4A1, BAIAP2, CALR, CAPN2, CAST, CLTC, COX5B, CTNND1, CYFIP1, DNAJB4, EED, EIF2S1, EIF3F, EIF4EBP1, ERP29, ESRRA, EXOSC1, FADD, FASN, FN1, FXN, GFUS, GMPS, GNAQ, GNG5, GPS1, GRB2, GTF2I, GYS1, HSP90AB1, HSP90B1, HSPA2, IDH2, IDH3G, IQGAP2, IRAK1, ITGB1, ITPR3, LAMP2, LETM1, MAP3K7, MAPK1, MAPK14, MAPK9, MDH1, MED17, MYL4, PDCD6IP, PDE12, PDIA3, PDXK, PFKL, PFKP, PI4KA, PIK3R1, PIK3R2, PMVK, POLE, POLR2F, PPP1R14B, PPP2CB, PRKAR2A, PRKCI, PTPN1, RAC2, RAP1B, RDX, RELA, RGS10, RHOT2, RUNX1, SHC1, STAT5A, SUCLA2, TCF3, THOP1, UAP1, UBE2V1, YY1

Column: mmc4.xlsx-Spectronaut_Model_ADR-Unnamed_8
Genes (70): ALDH4A1, BRK1, CLINT1, COX7A2, CTSA, DCTN1, EIF3A, EIF4A2, EIF4EBP1, EXOSC10, FANCD2, FKBP5, GABPA, GNAQ, GNG5, GRB2, GYS1, HGS, HSP90AB1, HSP90B1, HSPA2, HSPA4, IDH3G, IQGAP2, IRAK1, ISCU, ITGB1, ITPR3, JUP, KIF11, MAP3K7, MAPK1, MAPK14, MAPK9, MED24, MEF2C, MYL4, PDIA3, PDXP, PFKP, PI4KA, PIK3R1, PIK3R2, PKLR, PKN1, POLE, POLR2B, PPP1R14B, PPP1R7, PPP2CB, PRIM1, PRKAR2A, PRKCI, PSME3, PTPRC, QDPR, RAB5C, RAC2, RAP1B, RELA, RPA2, RUNX1, SAE1, SHC1, STAT2, STAT5A, TCF3, TLN1, UGP2, VPS16

Column: mmc4.xlsx-Spectronaut_Model_ADR-Unnamed_9
Genes (64): BAX, COX7A2L, CTNND1, CTSZ, CYFIP1, EIF3C, EIF4EBP1, EXOSC2, GCLM, GLS, GNAQ, GNG5, GRB2, GSTO1, GYS1, HSP90B1, HSPA4, HSPA4L, ITGB1, ITPR3, JUP, KRT18, MAP3K7, MAPK1, MAPK14, MAPK9, MAX, MEF2C, MYBBP1A, MYL4, PDCD6IP, PDIA3, PI4KA, PIK3R1, PIK3R2, PKLR, PKN1, POLE4, POLR2B, POLR2D, PPP1R7, PPP2CB, PPP4R1, PRKAR2A, PRKCI, PTPN1, RAB5C, RAC2, RAP1B, RBBP4, RELA, RGS10, RHOT2, RPA2, RUNX1, SH3GLB1, SHC1, SLC25A5, SOD1, STAT5A, TCF3, TJP1, TLE3, VPS18

Column: mmc4.xlsx-Spectronaut_Model_ADR-Unnamed_10
Genes (55): COX7C, DCTN4, EIF3F, EIF4G1, EXOSC3, FN1, GNAQ, GRB2, GSTO1, GSTP1, H1-5, HSPA2, IFT25, ITGB1, ITPR3, JUP, LIMS1, MAP3K7, MAPK1, MAPK14, MAPK9, MEF2C, MYL4, NFS1, NOSTRIN, PDIA3, PHF10, PICALM, PIK3R1, PIK3R2, POLR2B, POLR2D, POLR2F, PPP1R14B, PPP2CB, PRKAR2A, PRKCI, PRPF19, PRUNE1, PTPRC, RAB7A, RAC2, RAP1B, RDX, RELA, RHOT2, SHC1, SNF8, SOD1, STAT2, STAT5A, STRBP, TCF3, TLN1, VASP

Column: mmc4.xlsx-Spectronaut_Model_ADR-Unnamed_11
Genes (53): CYC1, EIF4A2, EIF4G2, EXOSC5, GNG5, GRB2, GSTP1, HSP90AB1, HSPA4, HSPE1, IDH2, IRAK1, ITGB1, ITPR3, LAMP1, MAP3K7, MAPK1, MAPK14, MAPK9, MAX, MYL4, NCKAP1, NOLC1, NUBP2, PDIA3, PIK3R1, PIK3R2, POLR2D, POLR2F, PPP1R14B, PPP1R7, PPP2CB, PRKAR2A, PRKCI, PRPF3, PTPN1, PYGB, RAC2, RAP1B, RDX, RELA, RHOT2, SHC1, SSR4, STAT2, STAT5A, TCF3, TLN1, TUBB, TXNRD2, UBE2V1, VASP, VPS25

Column: mmc4.xlsx-Spectronaut_Model_ADR-Unnamed_12
Genes (44): COXFA4, EIF4EBP1, EIF4G1, FKBP1A, GRB2, HSP90AB1, HSP90B1, HSPA4L, ICMT, IQGAP2, KRT18, LAMP2, MAP3K7, MAPK1, MAPK14, MAPK9, MEF2C, MYL4, PDIA3, PEBP1, PFKL, PI4KA, PIK3R1, PIK3R2, POLR2B, POLR2F, PPP1R7, PPP2CB, PPP4R1, PRKAR2A, PRKCI, PRPF4, PTPRC, RAC2, RAP1B, RELA, RHOT2, SHC1, SRA1, STAT2, STAT5A, TCF3, TLN1, YY1

Column: mmc4.xlsx-Spectronaut_Model_ADR-Unnamed_13
Genes (39): COXFA4, EIF4G1, EIF4G2, HSP90B1, HSPA2, IFT25, ITGB1, ITPR3, MAP3K7, MAPK1, MAPK14, MAPK9, MED24, MEF2C, MYL4, NDUFA6, PDIA3, PFKP, PIK3R1, PIK3R2, POLR2D, PPP2CB, PRIM1, PRKAR2A, PRKCI, PRPF40A, PRUNE1, RAB5C, RAC2, RAP1B, RDX, RELA, RGS10, SHC1, SORBS1, STAT2, STAT5A, TERF2IP, TPM4

Column: mmc4.xlsx-Spectronaut_Model_ADR-Unnamed_14
Genes (35): EIF4G2, GRB2, HSPA4, HSPE1, MAPK1, MAPK14, MAPK9, MEF2C, MYL4, NDUFA6, NDUFB1, PDE12, PHF10, PI4KA, PIK3R1, PIK3R2, POLR2F, PPP2CB, PRKAR2A, PRKCI, PTPN1, PTPRC, RAB5C, RAB7A, RAC2, RAP1B, RELA, RHOT2, RPA2, SHC1, SRA1, STAT5A, TCF3, TJP1, TLN1

Column: mmc4.xlsx-Spectronaut_Model_ADR-Unnamed_15
Genes (29): GRB2, MAPK1, MAPK14, MAPK9, MEF2C, MYL4, NDUFB1, NDUFB6, PDIA3, PIK3R1, PIK3R2, PPP2CB, PRKAR2A, PRKCI, PSMA6, PTPN1, PTPRC, RAC2, RAP1B, RBP5, RELA, RHOT2, RUNX1, SH3GLB1, SHC1, SORBS1, STAT2, STRADA, TUBB

Column: mmc4.xlsx-Spectronaut_Model_ADR-Unnamed_16
Genes (29): ITGB1, MAPK9, MAX, NCKAP1, NDUFB6, PDE12, PI4KA, PIK3R1, PIK3R2, PPP1R14B, PPP2CB, PRKAR2A, PRKCI, PSMB1, RAC2, RAP1B, RDX, RELA, RHOT2, SART1, SHC1, SPTB, STAT2, STAT5A, TCF3, TUBB, UQCRB, USP9X, VPS16

Column: mmc4.xlsx-Spectronaut_Model_ADR-Unnamed_17
Genes (25): MAPK1, PDIA3, PHF10, PIK3R1, PIK3R2, PKN1, POLR1B, PPP1R7, PPP2CB, PRKCI, PSMB2, PSME3, RAP1B, RELA, RHOT2, SHC1, SNRPA1, SRA1, STAT5A, STXBP4, TCF3, TJP1, UQCRC2, VASP, VPS18

Column: mmc4.xlsx-Spectronaut_Model_ADR-Unnamed_18
Genes (22): MAPK14, PIK3R1, PIK3R2, POLR1E, PRKAR2A, PRKCI, PTBP1, RAC2, RAP1B, RELA, RHOT2, SHC1, SNRPB, STAT5A, STXBP4, TCF3, THOP1, TLN1, TUBB, TXNRD2, VASP, XRN1

Column: mmc4.xlsx-Spectronaut_Model_ADR-Unnamed_19
Genes (20): PIK3R1, PIK3R2, POLR2B, POLR2F, PPP2CB, PRKAR2A, PRKCI, RAB7A, RAC2, RAP1B, RELA, SHC1, SNRPD3, SORBS1, TCF3, UBE2K, UQCRB, VASP, VRK2, ZFP36L2

Column: mmc4.xlsx-Spectronaut_Model_ADR-Unnamed_20
Genes (18): PIK3R2, PKN1, POLR2B, POLR2D, PPIF, PRKCI, PTPN1, RAP1B, RDX, RHOT2, RPL10A, SHC1, SNRPE, SOD1, STRADA, TJP1, UBE2V1, UQCRC2

Column: mmc4.xlsx-Spectronaut_Model_ADR-Unnamed_21
Genes (16): POLR2D, POLR2F, PPP2CB, PRKAR2A, PTPRC, RAC2, RAP1B, RDX, RELA, RHOT2, RPL13, RPS15A, TUBB, UBE2K, UCHL3, VDAC1

Column: mmc4.xlsx-Spectronaut_Model_ADR-Unnamed_22
Genes (12): POLR2F, PRKCI, PYGB, RAP1B, RELA, RHOT2, RPL28, RPS7, RRP9, SHC1, USP16, VASP

Column: mmc4.xlsx-Spectronaut_Model_ADR-Unnamed_23
Genes (10): PSME3, RAP1B, RELA, RPL7, RPS15A, RPSA, SLC25A5, SRA1, TLN1, USP9X

Column: mmc4.xlsx-Spectronaut_Model_ADR-Unnamed_24
Genes (6): RELA, RHOT2, RPL7L1, RPS7, SHC1, SMARCA5

Column: mmc4.xlsx-Spectronaut_Model_ADR-Unnamed_25
Genes (5): RPS15A, RPSA, SHC1, SOD1, TCF3

Column: mmc4.xlsx-Spectronaut_Model_ADR-Unnamed_26
Genes (6): RPS7, SHC1, SRA1, TCF3, TIMM10, VASP

Column: mmc5.xlsx-DIA-NN_Model_IMA-Molecules
Genes (165): AASDHPPT, ABCB1, ABCC4, ABI1, ACACA, ACSL4, ACSS2, ADAM17, ADD3, AFDN, AGPAT3, AHCY, AIP, AK1, AKR1B1, ALAS1, ALDH1A1, ALDH9A1, ALDOA, ALG13, ANAPC10, ANXA2, ANXA5, AP1S2, AP2M1, APAF1, APIP, ARF1, ARHGAP4, ARHGEF2, ARHGEF7, ARID1A, ARNT, ARPC1B, ASNS, ATG13, ATG5, ATIC, ATP2B1, ATP5ME, ATP6V1E1, ATRX, AUH, AURKA, AXIN1, BPNT2, BRAT1, C1QBP, CA1, CABIN1, CALB1, CALR, CAMK2G, CAPN2, CASP8, CAT, CDC37, CDC45, CDK5, CDK7, CEPT1, CFL1, CLSPN, CNOT3, CNOT7, COPE, CPSF1, CREB1, CS, CSK, CSNK2B, CTH, CTSB, CYP51A1, DHRS3, DKC1, DLD, DMD, DNMT3A, DNMT3B, DVL2, EARS2, ECE1, EIF4A2, EIF4EBP1, ELP1, ESD, EZR, FCGR2A, G6PD, GALK1, GART, GBA3, GBE1, GGCT, GGPS1, GLG1, GLS, GLUD2, GNAI2, GNB1, GNL3, GPD1, GRB2, GSN, GSR, GSS, GSTO1, GTF3C3, H1-5, HEXB, HMGA1, HMGCL, HMGCS1, HS2ST1, HSP90AA1, INPP5B, IRAK1, ITPR1, KAT7, KPNB1, LATS1, LIG1, LMNB2, MAP3K7, MAP4K4, MDH1, MEF2C, MINPP1, MPI, MTHFD2, NANS, NNT, NPM3, NR3C1, NT5C, OAT, OXSM, PAPSS1, PCBD1, PGM2, PI4KB, POLR1E, POR, PPP2R2A, PRKAR1A, PTK2, PTPRC, RFC2, RPIA, RPS6KA3, RUVBL2, SCP2, SDSL, SH3GLB1, SHMT1, SMS, SQLE, SQSTM1, STAT2, STAT3, SUCLG2, TST, TXN, UGDH

Column: mmc5.xlsx-DIA-NN_Model_IMA-Unnamed_5
Genes (163): ABCC4, AGPAT5, AIP, AK1, ALAS1, ALDH1A1, ALDH1A2, ALG5, ANAPC10, ANAPC4, ANXA5, AP2M1, ARHGAP4, ARHGEF2, ARHGEF7, ARPC1B, ASAP1, ATG101, ATG5, ATP2B1, ATP2B4, ATP5MG, ATP5PB, ATP6V1E1, ATP6V1F, ATXN3, AUH, AXIN1, BABAM2, BACH1, BAIAP2, BRD7, CABIN1, CALR, CAMK2G, CAPN2, CASP8, CAST, CAT, CCDC88A, CCNK, CDC6, CDK5, CDK7, CETN2, CFL1, CLIP1, CNOT6, COPG1, CPT1A, CREB1, CSK, CSNK2B, CTH, CTSB, CTTN, CYP51A1, DGKZ, DHCR24, DHRS11, DIAPH1, DLD, DNAJB11, DNMT3B, DOK3, DVL2, ECE1, EED, EIF4A3, EIF4EBP1, ELP1, ENO3, ERCC3, ESD, ETNK1, EZR, FCGR2A, FER, FH, GALM, GART, GCSH, GLG1, GNAI2, GNB1, GPD1, GPD2, GRB2, GSS, GYG1, HDAC3, HMBS, HMGA1, HMGCL, HMGCS1, HSP90AA1, HSPA4, INPP5B, INPPL1, IRAK1, IRAK4, IRF3, ITPR1, JUND, KARS1, LANCL1, LBR, LCP2, LIG1, MAP3K7, MEF2C, MGST1, MINPP1, MPI, MRI1, MTHFD2, MTHFR, NR3C1, NT5C3A, NUDT21, NUDT5, NUMB, OAT, OGA, PAK2, PCBD2, PCYT1A, PDCD6IP, PDHA1, PGD, POR, PPAT, PPP1R12A, PPP2R2A, PPP2R5A, PRKAR1A, PRKAR2A, PRMT3, PSMC5, PTK2, PYGB, QDPR, RAC2, RANBP1, RFC3, ROCK1, RPS6KA3, SENP3, SHMT1, SLC2A1, SNTB2, STAT2, STAT3, STAT5B, SYK, TAF1A, TALDO1, TIGAR, TLN1, TXNRD2, TYMS, UBA1, YBX1

Column: mmc5.xlsx-DIA-NN_Model_IMA-Unnamed_6
Genes (136): ACSL4, ALDH1A1, ALDH1A2, ALDH9A1, ANAPC4, ANAPC7, ARHGEF7, ARID1A, ARPC1B, ATG13, ATP2B4, ATP5PB, ATP6V1F, ATP6V1H, AXIN1, BAIAP2, BRD7, CABIN1, CAMK2G, CAPN2, CASK, CASP8, CAT, CDC23, CDK5, CDK7, CFL1, CLTA, CNOT7, COPG2, COPS7A, CREB1, CSK, CSNK2B, CTH, CTSB, CTTN, DHCR7, DHRS11, DLD, DNAJB4, DPYSL2, DVL2, EIF4A2, EIF4EBP1, ELP1, EPB41, ERBIN, ERCC3, EZR, FCGR2A, FH, FLNC, GNAI2, GNB1, GNL3, GPAT4, GPD2, GRB2, GSN, GTF2E2, GTF2H2, GTF2I, HDAC3, HGS, HIBADH, HOMER1, HSD17B11, HSP90AA1, HSPA4, IDH1, INPP5B, INPPL1, IRAK1, IRAK4, IRF3, ITPR1, KMT2A, LATS1, LCP2, LMNB2, LSM12, M6PR, MAP3K7, MAP4K4, MCCC1, MDH1, MEF2C, MGST1, MINPP1, MTMR6, NT5C, NUMBL, OPLAH, PAK1IP1, PAK2, PAK4, PGK1, PGLS, PKM, POR, PPAT, PPP1R12A, PPP2R2A, PPP2R5A, PRKAR1A, PRKAR2A, PRMT3, PRMT5, PTK2, PYGL, QARS1, QDPR, RAC2, RANGAP1, ROCK1, RPS6KA3, SCP2, SERPINB1, SH3GL1, SHMT1, SIKE1, SLC2A1, SRPK2, STAT2, STAT3, STAT5B, SYK, TCF12, TKFC, TKT, TRIP12, TXN, UBA6, UGDH, UGP2

Column: mmc5.xlsx-DIA-NN_Model_IMA-Unnamed_7
Genes (123): ALAS1, ALDH1A2, ALDH9A1, ANAPC7, ARID1A, ARPC1B, ASAP1, ATG5, ATP6V1H, AURKA, BAIAP2, BRD7, CALR, CAMK2G, CAPN2, CASP8, CCS, CDC23, CDC42EP1, CDK7, CFL1, CLIP1, CLTA, CLTB, CNOT9, COPZ1, COX15, CPSF1, CPT1A, CREB1, CSK, CTSC, CYFIP1, DDB1, DHRS3, DNAJA3, DNAJB11, DNAJC12, DVL2, EIF4A3, EIF4EBP1, EIF4EBP2, EPN1, ERCC3, EZR, FCGR2A, GGPS1, GLS, GNAI2, GNB1, GRB2, GSN, GTF2F1, HSD17B12, HSP90AA1, IDH2, INPP5B, INPPL1, IRAK1, IRAK4, ITPR1, KRT18, LAMTOR3, LBR, LCP2, MAP3K7, MAP4K4, MCCC2, MDH1, MEF2C, MINPP1, MTF2, MTMR6, NOLC1, NT5C, NUMA1, PAK1IP1, PAK2, PAK4, PGK1, PHKA2, PKM, POLR2I, PPP1R12A, PPP2R2A, PPP2R5A, PRKAR1A, PRKAR2A, PRMT3, PRMT5, PRPF18, PTBP1, PTK2, PTPRC, RAB5B, RAC2, RANGAP1, RDX, RFC2, ROCK1, ROR2, RPIA, RPS6KA3, SCO2, SERPINB9, SH3GLB1, SLC25A13, STAT2, STAT3, STAT5B, SYK, TBL1XR1, TKT, TUBB3, TXN, TXNRD2, UBE2E3, UBE2Z, UGP2, WARS1, WASF2, WNK1, YWHAB

Column: mmc5.xlsx-DIA-NN_Model_IMA-Unnamed_8
Genes (106): ALDH1A1, ALDH9A1, APAF1, ATP5PB, AXIN1, BRD7, CAMK2G, CAPN2, CAT, CDC42EP1, CDK5, CFL1, CIAO2A, CLTB, CLTC, COX4I1, CPT1A, CREB1, CSK, CTSB, CTSS, DCP1A, DIAPH1, DNAJB11, DNAJB4, DNAJC21, EIF4EBP1, EPB41, EPN1, ERCC3, FCGR2A, FER, FLNC, GNAI2, GNB1, GRB2, GTF2H2, HDAC3, HMGCS1, HSP90AA1, HSPA4, INPP5B, INPPL1, IRAK1, IRAK4, ITPR1, JUND, KEAP1, LAMTOR3, LCP2, LIG1, MAGI3, MAP3K7, MAP4K4, MEF2C, MKNK1, NCKAP1, NOSTRIN, NR3C1, NT5C, NUDT5, PAK2, PAK4, PDLIM7, PDXK, POR, PPP1R12A, PPP2R2A, PPP2R5A, PRKAR1A, PRKAR2A, PRMT5, PRPF19, PRSS21, PTK2, RAB5B, RAC2, RAD23B, RFC2, RFC3, ROCK1, ROR2, RPL14, RPS6KA3, SDHA, SLC25A5, SQLE, STAT2, STAT3, STAT5B, SYK, TALDO1, TIGAR, TJP2, TLN1, TOLLIP, TP53BP1, TUBB3, TXNRD2, UBE2F, VANGL1, VCL, VIM, VPS28, YWHAB, YWHAH

Column: mmc5.xlsx-DIA-NN_Model_IMA-Unnamed_9
Genes (82): ALDH1A2, ARNT, CAMK2G, CDC23, CDK5, CDK7, CFL1, CLTA, CLTC, COX15, COX7C, CPT1A, CREB1, CTSC, CTTN, CYFIP1, DGKZ, DNAJB4, DNAJC12, EXOC7, EXOSC5, EZR, FER, FLNC, FLOT2, GNAI2, GNB1, GRB2, GSN, GTF2E2, GTF2H2, HBG1, HDAC3, HSP90AA1, INPPL1, IRAK1, IRAK4, ITPR1, KIF11, LAMP2, LASP1, LBR, MAP3K7, MAP4K4, MCM2, MEF2C, MKNK1, NT5C, NUDT21, NUDT5, PAK2, PAK4, PGAM5, PKN1, POLR2I, PPP2R2A, PPP2R5A, PRKAR1A, PRKAR2A, PRPF3, PTK2, PTPRC, RAC2, RFC3, ROCK1, RPL15, SDHC, SLC2A1, SMARCB1, SNUPN, SRA1, SSR4, STAT3, STAT5B, SYK, TKT, TLN1, TRRAP, UBE2J2, VCL, YWHAB, YWHAH

Column: mmc5.xlsx-DIA-NN_Model_IMA-Unnamed_10
Genes (80): ALDH9A1, CAMK2G, CASP8, CFL1, CLIP1, CLTB, COX4I1, CREB1, CSK, CSNK2B, CTSS, CYC1, DHCR24, DIAPH1, DNAJC21, DPYSL2, EIF4EBP1, EZR, FNBP1L, GNAI2, GNB1, GRB2, GSTO1, GTF2E2, GTF2F1, HBG2, HDAC3, HSPA4, INPP5B, IRAK4, IRF3, ITPR1, KAT7, KEAP1, LCP2, LIG1, MAP3K7, MAP4K4, MCM5, NR3C1, NT5C, PAK4, PGAM5, PI4KB, PKN1, PNPO, POLR2I, PPP1R12A, PPP2R2A, PPP2R5A, PRKAR1A, PRKAR2A, PRPF31, PTK2, PYGB, QDPR, RAB5B, RAC2, ROCK1, ROR2, RPL18A, RPS6KA3, RUVBL2, SDHD, SENP3, SMARCB1, SQLE, SQSTM1, STAT3, STAT5B, SYK, TAF1, TJP2, TLN1, UBE2M, UCK2, VCL, YWHAB, YWHAH, ZYX

Column: mmc5.xlsx-DIA-NN_Model_IMA-Unnamed_11
Genes (62): CAT, CDK5, CLASP2, CLTC, COX7C, CSNK2B, CTTN, CYFIP1, DLD, DUSP3, DYNC1H1, EZR, G6PD, GNAI2, GNB1, GRB2, GSN, GSR, GTF2F1, GTF2H2, HBZ, HSP90AA1, IFT25, INPPL1, IRF3, ITPR1, LCP2, MAP3K7, MEF2C, NDUFA10, ORC2, PAK2, PI4KB, POLR2I, PPP1R12A, PPP2R2A, PPP2R5A, PRKAR1A, PRKAR2A, PRPF38A, PTK2, PYGL, RAC2, ROCK1, ROR2, RPL23A, SLC12A2, STAT2, STAT3, STAT5B, SYK, TAF4, TFRC, TJP2, TLN1, TOLLIP, TUBB3, UBA2, UBE2O, VIM, VPS33B, YWHAH

Column: mmc5.xlsx-DIA-NN_Model_IMA-Unnamed_12
Genes (55): CDK7, CPT1A, CREB1, DAB2, DHRS3, EEA1, EED, ESD, EZR, FLNC, GLS, GNB1, GRB2, GSTO1, GTF2H2, HSP90AA1, HSPA4, ITPR1, LCP2, MAP3K7, MAP4K4, MCU, MEF2C, MGST1, NDUFA11, NUBP2, PAK2, PAK4, PFKFB2, PPP1R12A, PPP2R2A, PPP2R5A, PPP4C, PRIM1, PRKAR1A, PRKAR2A, PRPF4, PTK2, RAC2, RDX, ROCK1, RPL7L1, RPS10, SPTA1, SRA1, STAG2, STAT3, SYK, TAF9B, TBL1XR1, TLN1, TUBB3, UBE2Z, VCL, YWHAB

Column: mmc5.xlsx-DIA-NN_Model_IMA-Unnamed_13
Genes (45): CYC1, DCTN1, EIF4EBP1, EPN1, ERCC3, GLUD2, GNAI2, GRB2, GSN, GSTO1, HACD3, HSP90AA1, HSPA4, IFT25, LAMP2, MAP4K4, MEF2C, NDUFA5, NFIA, OGFR, PAK2, PAK4, PPAT, PPP1R12A, PPP2R5A, PPP4C, PPP5C, PRIM2, PRKAR1A, PRKAR2A, PTPRC, RAC2, RDX, ROCK1, RPL8, RPS11, SLC12A2, SPTB, STAT3, STAT5B, SYK, TAF1, VCL, YWHAH, ZYX

Column: mmc5.xlsx-DIA-NN_Model_IMA-Unnamed_14
Genes (42): EIF4EBP2, GLS, GNB1, GPD2, GRB2, GTF2H2, H1-5, HMGCS1, HS2ST1, HSPA4, IRF3, JUND, KAT7, M6PR, MKNK1, NCKAP1, NDUFA6, NEDD4L, PAK4, PEBP1, PPM1B, PPP1R12A, PPP4C, PPP5C, PRKAR1A, PRKAR2A, PTK2, PTPRC, RAB13, RAC2, RAD23B, RDX, ROCK1, RPS10, RPS15, SF3B4, STAT5B, TAF4, TGM2, TJP2, VCL, VIM

Column: mmc5.xlsx-DIA-NN_Model_IMA-Unnamed_15
Genes (39): GNB1, GRB2, GSR, H1-5, HGS, HS2ST1, HSP90AA1, IDH2, KEAP1, KRT18, LAMTOR3, MAP3K7, NDUFAB1, PAK2, PKN1, POLR2I, PPM1F, PPP1R12A, PPP5C, PRDX5, PRKAR1A, PRKAR2A, PSMA7, PTK2, PTPRC, RAC2, RFC2, ROCK1, RPS11, RPS26, SEPTIN9, SNRPE, STAT2, TAF9B, TFRC, TJP2, TUBB3, UBLCP1, YWHAB
